Paper: PMC2752623
Source: Rummagene, which extracts columns of genes from supplementary tables. Genes are given as human symbols even where the study used another organism, and not in the table's order.

Column: btp486.nxml--Seed_name
Caption: **Table 4**  Three seed families are compared in their ability to map 34-color SOLiD reads to a preprocessed human genomeF2C2S1,1F3C3S2,0C4F4
Genes (5): C2 C3 C4A F2 F3
